Paper: PMC8745718
Source: Rummagene, which extracts columns of genes from supplementary tables. Genes are given as human symbols even where the study used another organism, and not in the table's order.

Column: ijms-23-00209.nxml--Name; ijms-23-00209.nxml--Human
Caption: was determined to what extent the human TAARs are identical to each other (see **Table 2**)  Identity of human TAARs calculated using the BLAST programTAAR1TAAR2TAAR5TAAR6TAAR8TAAR9
Genes (6): TAAR1, TAAR2, TAAR5, TAAR6, TAAR8, TAAR9
